Paper: PMC7735621
Source: Rummagene, which extracts columns of genes from supplementary tables. Genes are given as human symbols even where the study used another organism, and not in the table's order.

Column: pgen.1008802.s005.xlsx-Sheet1-Unnamed_5
Caption: and hypothyroidism as well as the association between JAG1 and birth weight were reported (**S5 Table**)  Association between candidate variants and phenotypes of interested in non UK Biobank studies reported in the GWAS catalogue.(XLSX)  Click here for additional data file
Genes (11): ALDH2, ATXN2, BRAP, FBN1, HECTD4, JAG1, NAA25, PTPN11, SH2B3, SOS2, TRAFD1

Column: pgen.1008802.s007.xlsx-Sheet1-Unnamed_1
Caption: phenotypes. We found a significant association between all pleiotropic SNPs and the associated phenotypes (**S7 Table**)  Results of pleiotropy test between the all significant variants and the corresponding associated phenotype.(XLSX)  Click here for additional data file
Genes (7): FBN1, JAG1, KAT6B, MAP2K1, PTPN11, RASA2, SOS2

Column: pgen.1008802.s003.xlsx-Sheet1-Unnamed_8
Caption: PTPN11, SOS2, RIT1, RAF1, KAT6B, RASA2, MAP2K1, CBL, DGCR2 and COMT (Fig 1A and **S3 Table**)  Subset of variant-Phenotype pairs with significant association.(XLSX)  Click here for additional data file
Genes (8): FBN1, JAG1, KAT6B, MAP2K1, PTPN11, RASA2, SHOC2, SOS2

Column: pgen.1008802.s006.xlsx-Sheet1-Unnamed_2
Caption: Gene level association with different SKAT test P.weight CADD (rare variant test each variants are weight by their CADD score); P.RaCo (SKAT with adaptive sum test of rare and common variants); P.Burden (SKAT burden test with rare and common variants aggregation); SKAT rare (rare variant test only).(XLSX)  Click here for additional data file
Genes (26): A2ML1, BRAF, CBL, COMT, DGCR2, DGCR6, DGCR8, FBN1, HIC2, JAG1, KAT6B, KRAS, LZTR1, MAP2K1, NOTCH2, NRAS, PRODH, PTPN11, RAF1, RASA2, RIT1, RRAS, SHOC2, SOS1, SOS2, TBX1

Column: pgen.1008802.s004.xlsx-Sheet1-Unnamed_6
Caption: identified a subset of 46 variants independently associated with those phenotypes (Fig 1B and **S4 Table**)  variant—phenotype association for the subset of independent variants from GCTA-cojo.(XLSX)  Click here for additional data file
Genes (21): A2ML1, BRAF, CBL, COMT, DGCR2, DGCR8, FBN1, JAG1, KAT6B, KRAS, MAP2K1, NOTCH2, PTPN11, RAF1, RASA2, RIT1, RRAS, SHOC2, SOS1, SOS2, TBX1
